Gene lists read by software from the paper's tables and supplementary files (Rummagene). Names were converted to human gene symbols, whatever the organism studied; row order is not kept.

Genes (33): ESR1 CXCL8 GRIA2 DCT DECR1 TYRP1 PKIA NOS1 NDOR1 DPP4 CCNA2 TYW1 CDK2 DPEP1 NOS2 MTRR PTGS1 POR GABRA1 NFKBIA LTA4H NOS3 PPARG ADRB2 RELA PIM1 CHRM1 CCL2 SLC6A4 PTGS2 CA2 MAOB TYR
Column: mmc2.xlsx-Table_S6-Unnamed_1

Genes (20): TYRP1 NOS2 ADRB2 CHRM1 PPARG CCL2 NOS3 MAOB CXCL8 NFKBIA ESR1 TYR SLC6A4 PTGS2 RELA DECR1 CDK2 PTGS1 LTA4H GRIA2
Column: mmc2.xlsx-Table_S7-Table_S7_86_Protein-Protein_interactions_were_filtered_combined_score_0_4_into_the_PPI_network

Genes (19): CXCL8 NOS3 PTGS1 DPP4 CCL2 NOS1 MAOB RELA DCT ESR1 NOS2 CDK2 TYRP1 PPARG ADRB2 TYR PTGS2 GABRA1 CCNA2
Column: mmc2.xlsx-Table_S7-Unnamed_1

Paper: PMC13631824
